Paper: PMC13583840
Gene lists read by software from the paper's tables and supplementary files (Rummagene). Names were converted to human gene symbols, whatever the organism studied; row order is not kept.

Column: bmjopen-16-9-s001.pdf-27-L15
Genes (10): RPL23, RPL32, RPL27, RPL29, RPL22, RPL24, RPL18, RPL28, RPL21, RPL26
